Paper: PMC12397357
Source: Rummagene, which extracts columns of genes from supplementary tables. Genes are given as human symbols even where the study used another organism, and not in the table's order.

Column: 41598_2025_Article_17335.nxml-Table_1-Batch_code; 41598_2025_Article_17335.nxml-Table_3-Batch_code; 41598_2025_Article_17335.nxml-Table_8-Batch_codes
Genes (7): F9 F8 F7 ATP5PF F3 F5 F2
